Paper: PMC3173581
Source: Rummagene, which extracts columns of genes from supplementary tables. Genes are given as human symbols even where the study used another organism, and not in the table's order.

Column: v1.xml-Table_I-Nearest_gene
Genes (32): LRRK2, USP25, PTGER4, CUL2, NOD2, EMSY, NKX2-3, CCR6, JAK2, MST1, PTPN2, PTPN22, ZNF365, LACC1, PARM1, ATG16L1, TNFSF15, IRGM, STAT3, ICOSLG, ORMDL3, TRIB1, TLR9, IKZF1, TNFSF18, IL6, CDH1, ITLN1, IL23R, CDKAL1, PRDM1, IL12B

Column: v1.xml-Table_II-Nearest_gene
Genes (28): PTPN22, IL12B, CDKAL1, ZNF365, STAT3, PTGER4, CCR6, TNFSF15, IL23R, IL6, JAK2, PRDM1, CUL2, USP25, EMSY, ITLN1, CDH1, ATG16L1, PARM1, ORMDL3, TNFSF18, ICOSLG, TLR9, IKZF1, NOD2, TRIB1, IRGM, PTPN2
